Source: Rummagene, which extracts columns of genes from supplementary tables. Genes are given as human symbols even where the study used another organism, and not in the table's order.

Genes (6): ALK, BRAF, EGFR, KRAS, ROS1, YES1
Column: Table_1.docx-1-Characteristics
Caption: (51.6%) were IAC. The demographic and clinical characteristics of the participants are summarized in **Supplementary Table 1**  Click here for additional data file

Paper: PMC10150082
